Paper: PMC4788844
Gene lists read by software from the paper's tables and supplementary files (Rummagene). Names were converted to human gene symbols, whatever the organism studied; row order is not kept.

Column: 12864_2016_2477_MOESM1_ESM.docx-0-Gene
Genes (30): BMI1, CCNA1, CCNA2, CCNB1, CCND1, CCND3, CCNE1, CDC25A, CDC25B, CDC25C, CDK1, CDK2, CDK4, CDK6, CDKN1A, CDKN1B, CDKN2A, CRB1, E2F1, GRK1, LATS1, LATS2, MOB1A, NR2E3, NRL, PAX6, PCNA, RB1, RBP3, RCVRN

Column: 12864_2016_2477_MOESM3_ESM.docx-0-Protein
Genes (13): ACTB, CCNA2, CCNB1, CCND1, CCND3, CCNE1, CDK1, CRX, LATS1, MOB1A, NRL, PAX6, PCNA
